Paper: PMC9898741
Source: Rummagene, which extracts columns of genes from supplementary tables. Genes are given as human symbols even where the study used another organism, and not in the table's order.

Column: CTM2-13-e1193-s006.xlsx-Sheet1-Supplementary_Table_3_The_detailed_information_of_all_primers_used_in_RT-qPCR
Caption: analysis. The detailed DEGs list of different cell types can be found in Table **S3**  Supporting Information  Click here for additional data file
Genes (8): ANXA1 DNAJB1 HSPA1B MFAP5 NR2F1 POSTN THBS4 ZEB2

Column: CTM2-13-e1193-s001.xlsx-Top50_DEG_All_CellTypes-Unnamed_6
Caption: in Table S2, and the DEGs among different cell types are provided in Table **S4**  Supporting Information  Click here for additional data file
Genes (512): A2M ACKR1 ACSL4 ACTA2 ACTB ACTG2 ACTN1 ADAMDEC1 ADAMTS1 ADCYAP1 ADH1B ADH1C ADIRF AGR2 AIF1 ALOX5 ALOX5AP ANK3 ANXA1 ANXA2 APOE AREG ARGLU1 ARHGAP15 ARHGDIB ARHGEF38 ARPC3 ASPN ATP1B1 ATP2A3 ATP5MC1 ATP5MC3 AVIL AZGP1 B2M B4GALNT4 BANK1 BASP1 BCAS1 BCL2A1 BEST4 BIRC3 BMX BTG1 C11orf96 C19orf33 C1QA C1QB C1QC C1R C1S C3 CA1 CA2 CA4 CA7 CALCRL CALD1 CALM2 CAPG CAV1 CAVIN2 CCDC14 CCDC80 CCL2 CCL20 CCL21 CCL3 CCL4 CCL5 CCN2 CCSER1 CD14 CD2 CD24 CD320 CD36 CD37 CD3D CD3E CD3G CD44 CD52 CD59 CD63 CD68 CD69 CD7 CD74 CD79A CD79B CD83 CD9 CD93 CDC42EP5 CDH19 CDX1 CEACAM5 CEACAM7 CEBPD CFD CFH CHCHD10 CHL1 CKB CLCA1 CLCA4 CLDN3 CLDN4 CLDN5 CLDN7 CLEC14A CLU CMYA5 CNN1 CNN3 COL14A1 COL18A1 COL1A1 COL1A2 COL27A1 COL28A1 COL3A1 COL4A1 COL4A2 COL6A1 COL6A2 COL6A3 CORO1A COX4I1 COX5A COX5B COXFA4 COXFA4L2 COXFA4L3 CPA3 CPE CREM CRIP2 CRYAB CSRP1 CSRP2 CST3 CTSB CTSC CTSG CTSS CXCL14 CXCL2 CXCL3 CXCL8 CXCR4 CYC1 CYTIP DCN DES DNAJB1 DST DSTN DUSP1 DUSP2 EDIL3 EEF1A1 EGFL7 EIF1B ELF3 EMP1 ENG EPAS1 EPCAM EVL EZR FABP1 FABP4 FABP5 FAM3D FAU FBLN1 FCER1G FCGBP FGL2 FHL1 FLNA FLT1 FN1 FOS FOSB FRYL FSTL1 FTH1 FTL FXYD1 FXYD3 FYB1 G0S2 GADD45B GATA2 GDF15 GLUL GNG11 GPM6B GPR155 GPR65 GPX2 GPX3 GSN GSTP1 GUCA2A GUCA2B GZMA H3-3A H4C3 HCK HCST HDC HEPACAM2 HERPUD1 HES4 HHIP HIP1R HLA-A HLA-B HLA-DMA HLA-DPA1 HLA-DPB1 HLA-DQA1 HLA-DQB1 HLA-DRA HLA-DRB1 HLA-DRB5 HLA-E HMGB1 HMGB2 HMGCS2 HMGN2 HPGD HPGDS HSPA1A HSPB1 HSPD1 HSPG2 ID1 ID3 IER3 IFI27 IFI6 IFITM1 IFITM2 IFITM3 IGFBP3 IGFBP4 IGFBP5 IGFBP6 IGFBP7 IGLL5 IL17RB IL1B IL32 IL33R IL7R IRAG2 ISG20 ITGB1 ITLN1 ITM2A ITM2B ITM2C ITPR2 ITPRID1 JCHAIN JUN JUNB JUND KIT KLF2 KLF4 KLF5 KLK1 KLRB1 KMT2C KRT18 KRT19 KRT20 KRT8 LAPTM4A LAPTM5 LEFTY1 LEO1 LEPROTL1 LGALS1 LGALS3 LGALS4 LGI4 LGMN LIMD2 LMNA LMOD1 LPP LTB LTBP4 LTC4S LUC7L3 LUM LY9 LYZ MAL MAP7 MARCKS MARCKSL1 MATK MATN2 MCAM MEF2C MFAP4 MFAP5 MGP MGST1 MIF MLEC MLPH MMP2 MMRN1 MPZ MRC1 MS4A1 MS4A2 MS4A6A MS4A7 MT1E MT1G MT1H MT2A MUC1 MUC12 MUC2 MUC4 MUC5B MYH11 MYL6 MYL9 MYLK MYO1B NAMPT NCF1 NCOR2 NEDD4L NEXN NFKBIA NHERF2 NKG7 NME2 NNMT NOTCH3 NPDC1 NR2F2 NRXN1 NUPR1 OAZ1 OGN OLFM4 PABPC1 PALLD PCK1 PDGFRB PDLIM3 PECAM1 PHGR1 PIGR PLAC9 PLAUR PLN PLP1 PLPP1 PLVAP PMEPA1 PMP22 PNRC1 POLR2A POSTN PPDPF PPP1R14A PPP1R15A PPP1R1B PRAC1 PRDX5 PRNP PSAP PSTPIP2 PTGS1 PTPN18 PTPRB PTPRC QKI RAMP2 RARRES2 RASSF6 RCAN1 RDX REG1A REG4 REL REP15 RGCC RGS1 RGS13 RGS2 RGS5 RHEX RHOH RNASE1 S100A10 S100A11 S100A14 S100A4 S100A6 S100A8 S100A9 S100B S100P SAMHD1 SAMSN1 SARAF SAT1 SCN7A SDCBP SELENOK SELENOM SELENOP SELENOW SEPTIN7 SERPINA1 SERPINF1 SERPING1 SFN SFRP2 SH2D6 SH2D7 SH3BGRL SH3BGRL3 SLC12A2 SLC18A2 SLC26A2 SLC26A3 SLMAP SMIM22 SMTN SOD2 SOD3 SORBS2 SOSTDC1 SOX18 SOX4 SPARC SPARCL1 SPDEF SPINK1 SPINK4 SPTLC2 SRGN ST6GALNAC1 STAB1 STARD10 STOM SVIL SYNM SYNPO2 SYTL2 TAGLN TAMALIN TCEAL4 TCL1A TFF1 TFF3 TFPI TGFBR2 THBS1 TIMP1 TIMP3 TLE4 TM4SF1 TMEM54 TMSB4X TNFAIP3 TPM1 TPM2 TPSAB1 TPSB2 TPT1 TRPM5 TSC22D3 TSPAN1 TSPAN8 TUBA1A TXN TYMP TYROBP UGT2B17 UQCRQ VIM VPREB3 VWA5A VWF WFDC2 WSB1 XKR4 YPEL5 ZEB2 ZFHX3 ZFP36 ZFP36L2 ZG16 ZNF331

Column: CTM2-13-e1193-s001.xlsx-Top50_DEG_Stromal_CellTypes-Unnamed_6
Caption: in Table S2, and the DEGs among different cell types are provided in Table **S4**  Supporting Information  Click here for additional data file
Genes (437): A2M ABCA8 ABCC9 ABI3BP ACKR1 ACTA2 ACTB ACTG2 ACTN1 ADAM28 ADAMDEC1 ADGRF5 ADGRG6 ADGRL4 ADH1B ADIRF ADISSP AKAP12 ALKAL2 ANGPT2 ANXA1 ANXA2 APCDD1 APLP2 APOD APOE APP AQP1 AREG ARHGAP15 ARHGAP29 ARHGDIB ARID5B ARL4A ARL6IP1 ASPM ASPN ATF3 ATP2B1 ATP5F1E BASP1 BCAM BGN BIRC5 BMP4 BMP5 C11orf96 C12orf75 C1QTNF3 C1R C1S C3 C7 CALCRL CALD1 CALM2 CAV1 CAVIN2 CCDC102B CCDC80 CCL11 CCL13 CCL14 CCL2 CCL21 CCL8 CD24 CD320 CD36 CD59 CD74 CD9 CD93 CDH5 CDK1 CENPF CFD CFH CFL2 CHL1 CKAP2 CKB CKS1B CKS2 CLDN5 CLEC14A CLEC2B CLU CMIP CNN1 COL14A1 COL18A1 COL1A1 COL1A2 COL3A1 COL4A1 COL4A2 COL4A5 COL6A1 COL6A3 COX4I2 COX6C COX7B COXFA4 COXFA4L2 COXFA4L3 CPE CPM CRIP1 CRIP2 CRYAB CSRP1 CSRP2 CST3 CTSC CXCL1 CXCL14 CYP1B1 DCN DES DLC1 DMD DMKN DPT DSP DST DSTN DUSP23 DUT ECRG4 ECSCR EDIL3 EDN1 EDNRA EDNRB EFEMP1 EGFL7 ELF3 ELN EMCN EMP1 ENG EPAS1 EPS8 ESAM F3 FABP1 FABP4 FABP5 FBLN1 FBLN2 FBN1 FBXO32 FDCSP FGF7 FGL2 FHL1 FILIP1L FKBP1A FLNA FLT1 FLT4 FN1 FOS FRZB FSTL1 FTL GADD45B GEM GJA4 GMFG GNG11 GPCPD1 GPNMB GPX3 GSN GYPC H2AZ1 H2AZ2 H4C3 HAPLN1 HES4 HGF HHIP HIGD1B HLA-B HLA-DPA1 HLA-DRA HLA-DRB1 HLA-DRB5 HLA-E HMGB1 HMGB2 HMGN1 HMGN2 HSD17B2 HSD17B6 HSP90AA1 HSPB1 HSPD1 HSPG2 HYAL2 ICAM2 ID1 ID3 IFI27 IFITM1 IGFBP2 IGFBP3 IGFBP4 IGFBP5 IGFBP6 IGFBP7 IL6ST ILK INPP4B ITGA1 ITGA6 ITGB1 ITM2A ITM2B JAM2 JCHAIN JUND KCNMB1 KCTD12 KLF2 KNL1 KREMEN1 LAMA4 LBH LGALS1 LIFR LMNA LMOD1 LPP LTBP1 LUM LYVE1 MADCAM1 MAF MARCKS MARCKSL1 MCAM MCTP2 MEF2C MFAP4 MFAP5 MGP MGST2 MKI67 MMP1 MMP2 MMP3 MMRN1 MPZL2 MT1A MT1E MT1M MT1X MT2A MYADM MYH11 MYL6 MYL9 MYLK MYO1B MYOCD NAMPT NEXN NHERF2 NOTCH3 NPC2 NPDC1 NPNT NR2F2 NRG1 NRP2 NSG1 NTS NUCKS1 NUPR1 NUSAP1 ODC1 OGN OLFM4 PALLD PAPPA2 PBK PCK1 PCLAF PCOLCE PCSK6 PDGFD PDGFRA PDGFRB PDK4 PDLIM1 PDLIM3 PDLIM7 PECAM1 PHGR1 PHLDA1 PHLDA2 PI16 PIGR PIK3R3 PKHD1L1 PLA2G2A PLAC9 PLAT PLK2 PLN PLPP1 PLPP3 PLVAP PMP22 PODXL POSTN PPFIBP1 PPP1CB PPP1R12A PPP1R12B PPP1R14A PPP1R2 PRELP PROX1 PRUNE2 PTCH1 PTGDS PTMA PTN PTP4A3 PTPRB PTPRE PTTG1 RAB11A RALGPS2 RAMP2 RAMP3 RASA4 RBP7 RCAN2 REG1A RELN RERGL RGCC RGS16 RGS5 RHOB RHOJ RNASE1 RND3 S100A10 S100A4 S100A6 S1PR1 SAT1 SEC14L1 SELE SEPTIN7 SERPINF1 SERPING1 SET SFRP2 SGK1 SH3BGRL SLCO2A1 SLMAP SLPI SMC4 SMTN SNCG SOD2 SORBS1 SORBS2 SOSTDC1 SOX18 SOX4 SOX6 SPARC SPARCL1 SPTBN1 SRGN SRPX STEAP4 STMN1 STMN2 STOM SULF1 SVIL SYNM SYNPO2 SYTL2 TAGLN TBX1 TC2N TCEAL4 TCF21 TCIM TFF3 TFPI TFPI2 TGFBR2 TIMP3 TINAGL1 TLE4 TM4SF1 TMEM158 TMEM176B TMPO TMSB10 TNXB TOP2A TPM1 TPM2 TPX2 TRPA1 TSC22D1 TSPAN8 TUBA1B TUBA1C TUBB TXNDC17 TYMS UAP1 UBE2C VCAM1 VCAN VCL VMP1 VPS35L VSTM2A VWF WFDC1 ZEB2 ZFHX3

Column: CTM2-13-e1193-s001.xlsx-Top50_DEG_Glia_CellTypes-Unnamed_6
Caption: in Table S2, and the DEGs among different cell types are provided in Table **S4**  Supporting Information  Click here for additional data file
Genes (182): ADAMTS1 ADIRF AGR2 AHR ALCAM ALDH1A1 ANK2 ANK3 ANXA2 APOE ARHGAP15 ATF3 ATP5IF1 B2M BTG2 CADM1 CALM2 CAV1 CCL2 CCN1 CD24 CD59 CD74 CDC42EP5 CDH19 CEBPD CHL1 CLU COL14A1 COL15A1 COL18A1 COL1A2 COL28A1 COL3A1 COL4A1 COL4A2 COL5A2 COL6A1 COX4I1 COX5A COX5B COXFA4L3 CRYAB CSRP2 CTNNB1 DBI DCN DDX17 DEPP1 DMD DNAJA1 DNAJB1 DOCK5 DST DUSP1 EGR1 ELF3 EPCAM FABP1 FGL2 FIGN FOS FOSB FSTL1 FTH1 GADD45B GLUL GNG2 GPR155 GPX3 H2AJ HCFC1R1 HLA-A HLA-B HLA-C HLA-DPA1 HLA-DPB1 HLA-DRA HLA-DRB1 HNRNPH1 HSP90AA1 HSP90AB1 HSPA1A HSPA1B HSPA6 HSPB1 HSPD1 HSPE1 HSPH1 IER2 IER3 IFI27 IFI6 IFIT3 IFITM3 IGFBP5 IGFBP6 ITGA1 ITGB1 ITGB8 ITIH5 JUN JUNB KCNMB4 KLF4 KRT18 KRT8 LAMA4 LGALS4 LOXL3 LUM MAL MARCKS MATN2 MEF2C MGP MGST1 MPZ MT1M MT1X MT2A NDUFB2 NLGN4X NR4A1 NRXN1 NTM OLFM4 PALMD PCDH9 PCK1 PCSK1N PHGR1 PIGR PIK3R1 PLEKHA5 PMEPA1 PPP1R12B PPP1R15A PRDX5 PRNP PTGDS PTPRZ1 QKI RALGPS2 REG1A RELN RGS16 RND3 S100A1 S100A10 S100A11 S100A4 S100A6 SAT1 SCN7A SET SLITRK5 SLITRK6 SOCS3 SOD3 SPPL2A SPRY1 SPTBN1 SSR4 STARD13 SYNE2 TCIM TFF3 TGFBR2 TNC TSPAN11 TSPAN8 TTR UBB UQCR11 UQCRQ VGLL3 WSB1 XKR4 YBX1 ZEB2 ZFP36
